Paper: PMC11446997
Gene lists read by software from the paper's tables and supplementary files (Rummagene). Names were converted to human gene symbols, whatever the organism studied; row order is not kept.

Column: 125_2024_6219_MOESM1_ESM.pdf-0-Gene
Genes (6): BMAL1, CLOCK, CRY1, CRY2, NR1D1, PER2
